Source: Rummagene, which extracts columns of genes from supplementary tables. Genes are given as human symbols even where the study used another organism, and not in the table's order.

Genes (7): AMBP APOA4 APOC3 C1QB CFHR2 HBB IGFBP3
Column: main.nxml--UniprotKB_Accession
Caption: **Table 1**  Biomarker correlation of MRM data for Pilot study (ACR) and Validation study (ACR and eGFR) for cohort of 572 patientsADIPOAPOA4APOC3C1QBCFHR2HBBIBP3AMBP

Paper: PMC5988498
